Paper: PMC8261504 (part 159 of 183)
Source: Rummagene, which extracts columns of genes from supplementary tables. Genes are given as human symbols even where the study used another organism, and not in the table's order.

Column: ADVS-8-2101458-s006.xlsx-S_Table_8_1_TCGA-Unnamed_384
Caption: Supporting Table 8.1  Click here for additional data file
Genes (251): ABCG1, ABHD11, ACVR2B, ADAMTSL2, AFF1, ANK1, APOBEC3C, ARID1A, ARNT, ARPC1A, ASAH1, ATP7B, BCKDK, BRMS1, BRSK2, C8orf48, C8orf58, CAMK2D, CAV1, CAVIN1, CCND2, CCRL2, CCT2, CEACAM1, CELF4, CENPF, CHD7, CHN1, CHP2, CLDND1, CLK2, CNIH1, CNNM4, COL4A3, COPS4, COQ7, CORO2A, CPNE3, CRAMP1, CRTC3, CSTA, CTNNBL1, CTSC, CTSE, CUBN, CUL7, CXCL16, DCK, DCUN1D4, DDX20, DHCR7, DHX37, DISC1, DMRT1, DPYSL2, DSE, E2F1, EMC2, ENAH, EPCAM, ERN1, EXD3, EXT1, EZR, FARSA, FASN, FASTKD1, FBP1, FBXO5, FBXO9, FDX1, FKBP3, FNBP1L, FXYD1, GAS1, GBP1, GJC1, GNA12, GNAI2, GNG10, GRM2, GSKIP, GSTM1, GTF2A2, H4C8, HDAC2, HELLS, HKDC1, HLA-DPA1, HLA-DRB1, HMBS, HMGN1, HOXD8, HPN, HTR1F, IFIH1, IGSF3, IL31RA, INTS8, IRX1, ISG20, ITGA7, ITGB5, ITM2A, KBTBD8, KDM4C, KIT, KLHL5, LAMP1, LDB2, LDLRAP1, LGALS4, LONRF3, LRR1, LTBR, LYPLA2, MAD1L1, MAGEF1, MAP2K4, MAP7D1, MARCKS, MB21D2, MBOAT2, MELK, MEOX1, MRPL20, MS4A15, MT1A, MT1X, MT2A, MTAP, MTR, MYO1F, NBL1, NCK1, NCOA3, NELL1, NEXN, NHSL1, NIF3L1, NIPAL4, NOC4L, NOP53, NPAT, NR2F2, NUP58, OAT, OBSCN, OGG1, ONECUT1, OR6A2, OSBPL9, OSTM1, P2RX5, PALM2AKAP2, PAQR5, PARL, PCDHB15, PCDHGB1, PDCD1, PDCD5, PDK3, PDLIM5, PFDN5, PGRMC2, PHB2, PHF14, PI4K2B, PIK3IP1, PKM, PLEKHS1, PMEPA1, POGZ, PPP4R3B, PRNP, PSD3, PSMA5, PSMF1, PTMS, PTPRE, RAB2B, RAE1, RARG, RBCK1, RBM5, RBX1, RFC4, RFTN1, RFTN2, RNF213, RPL36AL, RRAGD, RSL1D1, S100A6, SAMSN1, SAR1A, SCNN1A, SCRT1, SEH1L, SERPINB11, SF3B1, SFXN4, SGK3, SIPA1, SLC11A2, SLC12A4, SLC16A10, SLC35A2, SLC38A7, SON, SOX2, SPHK1, STXBP3, SUSD3, SUV39H1, SV2B, SYT10, TAS1R2, TCF4, TEAD3, TEC, THAP10, THEMIS2, TIMM8A, TMC6, TMEM106B, TMEM131, TMEM35A, TNFAIP6, TPTE, TRIM2, TRMT6, TTC3, TUBGCP6, TYMS, UBTD2, UBXN4, UFC1, UQCRB, USP16, VPS45, WDR6, XPO5, ZBED3, ZBTB10, ZC3H12C, ZFPL1, ZHX2, ZNF571, ZNF664, ZNF789

Column: ADVS-8-2101458-s006.xlsx-S_Table_8_1_TCGA-Unnamed_385
Caption: Supporting Table 8.1  Click here for additional data file
Genes (240): ABCA1, ABCA5, ACAT1, ACAT2, ACIN1, ADORA2A, AGRN, AIMP1, AJUBA, ALKBH5, ALPG, ANXA1, ANXA4, ARHGAP17, ATOH8, ATRIP, AVEN, B3GNT2, BCL2, BIN1, BMERB1, BSG, C14orf93, C1orf216, C3, CA4, CACNA2D1, CAPG, CASP7, CAVIN2, CCNF, CD24, CDC5L, CDCA2, CDK12, CDKN1A, CEACAM6, CINP, CLIP1, COX6C, CRELD2, CRYZ, CXCL10, CXCL3, CYP17A1, DDX10, DERL1, DGLUCY, DHX38, DLEC1, DMC1, DNAAF9, DOCK4, DRG1, DSCC1, DUSP4, E2F7, ECRG4, ECT2, EFNA1, EIF5B, ELAVL1, ELP1, EMG1, EOGT, EPS15, EXPH5, FAM3C, FASTKD4, FBLN5, FGL2, FUCA1, FUT6, G6PC3, GAA, GADD45G, GANAB, GASK1B, GLP1R, GMFB, GMPS, GNA14, GRB7, GRM3, GSR, H4C12, HAS1, HCAR2, HEBP2, HMGB3, HNMT, HOMER3, HPS1, HRAS, HSD11B2, HTR2A, ID1, IFITM10, IGFBPL1, IKZF2, INPP5A, IRAG2, ISCA1, ITGA3, ITGAV, ITGB7, KATNIP, KCND3, KHDRBS3, KIF2A, KIF2C, KIT, KLF4, KPNA2, KRT20, LAT2, LCP1, LGALS7, LIPA, LITAF, LMCD1, LPAR6, LYAR, MAP1LC3A, MAP3K5, MAPRE1, MBP, MCL1, MIGA1, MINDY1, MRPL34, MRPL9, MSH3, MTARC1, MTX2, MUTYH, MYCL, MYO1B, NBEA, NCOR2, NDUFS4, NEU1, NPY1R, NRIP1, NSFL1C, NUAK1, NUP133, ODF2, OIP5, OLR1, OPRPN, OR2M4, ORC2, PCCB, PDE4DIP, PDHA1, PDHB, PI4KB, PITX3, PKNOX1, PLAC8, PLAUR, PLN, PPP2R5B, PPP4R1, PRELID1, PRKD1, PRR15L, PRSS23, PSAP, PSPH, PVRIG, QDPR, RAB37, RBBP4, RCN1, RCOR1, RFC1, RIPK1, RND3, RNF139, RNF144B, RNF217, RNF39, RPL31, RPL36AL, RPS7, RRP15, RSPH1, RUFY3, SAA4, SACK1B, SCAMP2, SEMA3F, SERPINB12, SH3RF1, SHKBP1, SIM2, SLC16A2, SLC25A11, SLC25A32, SLC39A3, SLC67A1, SLC7A3, SLIT2, SMAD9, SPTBN2, SRD5A3, SSR2, STAG2, STAT6, STK11, STRN, STX8, STXBP3, SYNJ2, TAFA4, TAOK3, TAS1R1, TM7SF2, TMX1, TRIB2, TRIM13, TRMT112, TSPAN6, TUBB2A, UBA2, UBE2G2, VIM, VPS35, WASF1, YES1, ZBTB24, ZBTB47, ZFYVE16, ZNF367, ZNF593, ZNF721, ZNF763, ZNF765

Column: ADVS-8-2101458-s006.xlsx-S_Table_8_1_TCGA-Unnamed_386
Caption: Supporting Table 8.1  Click here for additional data file
Genes (236): ABLIM1, ACER3, ACOT13, ACYP1, ADD1, ADIRF, ADK, ADORA2A, AK1, AKAP8, ANO6, ANOS1, ANP32E, AP2M1, APBB1IP, APOL1, AQP5, ARID1B, ARPC1A, ASPRV1, ASXL3, ATAD2, ATOH1, BAG2, BUB3, C16orf89, CA2, CALML5, CAP1, CCN1, CD24, CDHR4, CELSR1, CENPC, CLCF1, CLEC10A, COLGALT1, CPM, CXADR, CYBRD1, DCBLD2, DDX1, DERA, DIAPH2, DNAJB9, DNAJC24, DSTYK, DYNLT2B, EDF1, EHD4, ENDOD1, ENG, ENPP2, EOGT, ETV5, EXOSC2, FAM110C, FBL, FDX1, FGFR2, FMNL1, FUBP1, GAA, GFOD2, GINS4, GLRB, GNAI3, GPNMB, GPR68, GPR87, GPRASP2, GRINA, GRM4, GTPBP3, H2AJ, HERC5, HOXA10, HTR2B, HTRA1, IER2, IFT27, IPMK, IPO5, IRS2, ITGA7, ITGB4, ITK, JAG2, KIAA0513, KLK6, KMT2C, KRR1, KRT27, L3MBTL3, LARS2, LGALS3BP, LGALS8, LIN28A, LONP1, LRP10, LSS, LUC7L, LYAR, LYG1, MACROH2A1, MAL, MAP1S, MAPK8IP3, MATR3, MCM2, METTL15, MEX3B, MFSD2A, MGAT4A, MMP13, MOCS2, MR1, MRPS35, MSN, MT4, MXRA7, MYCL, MYO1E, MYOF, N4BP2L2, NARS1, NBEAL2, NBR1, NCAM1, NDC1, NDUFS4, NEK2, NKX2-3, NPPB, NPY5R, NR2C1, NTSR1, NXPE3, OIP5, OLA1, OR1F1, OR2S2, OR4K5, P2RY14, P2RY2, PAICS, PAPSS2, PCMT1, PDE4A, PDGFC, PDLIM3, PELI1, PEX3, PIGC, PIH1D2, PKD1, PKD1L3, PLET1, PLK3, PMAIP1, POLR1B, POLR3G, PPM1F, PPT1, PSCA, PSKH1, PTH1R, PYGO1, RAB19, RANGAP1, RASGRP3, RASL10A, ROCK2, ROGDI, RPRML, RUNX2, SANBR, SCNN1A, SDCBP2, SELENOM, SEMA4F, SERPINB13, SERPINB2, SFRP1, SLC13A3, SLC1A3, SLC25A12, SLC2A6, SLC35B4, SLC3A2, SLC5A6, SLIT2, SLITRK4, SMAD3, SMCHD1, SMIM7, SNRPA1, SOX2, SPECC1L, SPINT1, SRSF5, SRSF6, SSBP2, SSPN, ST13, STAB1, STAP1, STK17B, SYK, TCEAL9, TFF1, TFG, TGIF2, TGM2, THBD, THEMIS2, TMBIM6, TMEM50A, TP53BP2, UBC, UBE2B, UBE2J1, UCP2, UGT2B15, USE1, USP9Y, VASH2, VEGFC, VKORC1L1, VMAC, XRCC3, ZBTB48, ZFAND3, ZFP36L2, ZIC2, ZMPSTE24

Column: ADVS-8-2101458-s006.xlsx-S_Table_8_1_TCGA-Unnamed_387
Caption: Supporting Table 8.1  Click here for additional data file
Genes (244): ABHD15, ACP1, ACRV1, ACSL1, ADAMTS6, ANGPTL4, APAF1, APEX1, APLP2, ARGLU1, ARNT, ASPDH, ATP13A4, BMAL2, BNIP2, BRCA1, BRWD1, C8orf48, CCNC, CD109, CD79B, CDC20, CDC42EP4, CDC7, CDCA4, CDK13, CDKN1C, CER1, CFAP418, CHST15, CIMAP1B, CITED4, CLDN3, CLIP1, CLMP, COPS2, CREM, CUL3, CUL5, CXCL2, DCAF8, DCLRE1C, DDI2, DDR1, DDX21, DFFB, DGKG, DMXL2, DNAJC3, DNPH1, DOCK9, DSCAML1, DUSP9, E2F8, EDN1, EEF1AKMT3, EFHD2, EIF4B, EPHA2, EPHA3, EWSR1, EZR, FERMT1, FHDC1, FOS, FZD1, FZD2, GAREM1, GDI2, GFPT1, GH1, GLS2, GRM6, HASPIN, HLTF, HMGN4, HOXA9, HPS4, HSP90B1, HTR2C, IARS1, ICAM1, IER2, IFRD1, IK, IKBKB, IL18R1, IL1A, ISOC2, ITGB5, ITPR2, IVNS1ABP, KCNF1, KDM3A, KIF15, KIF17, KIZ, KRT28, LANCL1, LAPTM5, LATS2, LGALS3, LGALS9, LLGL1, LONP1, LRBA, LRRFIP2, LYST, MAP3K5, MAPDA, MCM3, MCM4, MCM8, MICALL1, MIS18BP1, MNS1, MPP4, MPZL2, MROH2A, MRPL15, MRPL51, MRPS30, MTFR1, MTHFD2, NDRG4, NDUFV2, NECAB2, NEK6, NGB, NINL, NOD1, NOP56, NPHP3, NRDC, NTHL1, OR10P1, OXCT1, P2RY1, PAICS, PALLD, PANX2, PAQR5, PARM1, PGAM1, PGD, PIGA, PKP3, PLIN2, PLK4, PLXNB2, POLR3G, PPP1R13B, PRDM12, PSD4, PTCH1, PTDSS1, PTGS2, PTH1R, PXDC1, RAD9A, RAP2B, RHOA, RIC8B, RIT1, RNPC3, RPA1, RPL27A, RPL7A, RPS28, RWDD1, SASH1, SCAF11, SCAF8, SCG5, SDCCAG8, SEPHS2, SERINC3, SERPINB2, SH2D1A, SH2D5, SHANK2, SHC2, SIGMAR1, SKP1, SLC11A2, SLC14A1, SLC35B3, SLC3A2, SLC43A1, SLC4A8, SLPI, SMCO4, SNX15, SOCS3, SPAG1, SPANXD, SPRY1, SPTBN1, SQLE, SRRD, STAT5B, STAU2, STXBP1, SYN3, TAC4, TBC1D1, TBC1D8, TBL1XR1, TBL2, TBXA2R, TENT5C, TES, TFF1, TFF3, TJP2, TMED8, TMEFF2, TMEM176B, TMEM33, TMEM79, TOP2A, TOPBP1, TRA2A, TRIM68, TSPY1, TTPA, TUBB4A, TXNRD1, UBE2F, UBLCP1, UCK1, UCP2, UPK3A, USP28, USP35, VIPR1, VSX1, WBP1, WSB2, XRN2, ZBTB39, ZBTB40, ZNF177, ZNF544

Column: ADVS-8-2101458-s006.xlsx-S_Table_8_1_TCGA-Unnamed_388
Caption: Supporting Table 8.1  Click here for additional data file
Genes (242): ABCG4, ABHD4, ACADSB, ACSL4, ADM, ALAS1, ANLN, AP2B1, ARHGAP12, ARL5A, ATP1A1, ATP5IF1, BCKDHA, BHLHE41, BNIP3L, BUB3, C11orf71, C3AR1, CAPZA1, CASP9, CCDC152, CCDC34, CCDC47, CCNE2, CD9, CDH3, CDK1, CDK13, CDK2, CDKN3, CELSR2, CEP57, CFL2, CHD3, CHODL, CILK1, CLDN3, CLEC2B, CLK2, COL4A1, COXFA4L3, CPLANE1, CRNKL1, CSN3, CSRP1, CUL1, CYB5B, CYP2A6, DCAF17, DDX3X, DEK, DGUOK, DHCR7, DIP2A, DPP3, DPYSL3, EBI3, ECHDC2, ECHDC3, EIF3J, ELK3, ENO2, ENOSF1, ENTPD1, ESR1, ETS1, EXOSC2, FASTKD2, FAXDC2, FBLN7, FCGR3A, FGF1, FHIT, FKBP14, FMOD, FOSB, FZD4, GATA4, GBX2, GHR, GIMAP6, GNL3, GOLGA7, GPD2, GPR101, GRIK1, GRM7, GSTM1, HDAC5, HLA-DPA1, HLA-F, HNRNPD, HSF1, HSPE1, HTR4, IFIH1, IFIT3, IGF2BP3, IGLL1, IL27RA, ILF3, ITPR3, KCNE4, KCNJ8, KCTD5, KICS2, KIF12, KLF5, KLHL5, LAMA2, LAYN, LGALS9B, LIMCH1, LRRN2, METAP2, MICU2, MIEN1, MITF, MLLT6, MMD2, MMUT, MOXD1, MPP3, MRAS, MRTO4, MTDH, NAA30, NAE1, NCAPH, NEK11, NFKBIA, NNMT, NPNT, NUAK1, NUDT2, NUP160, OR10K2, ORC1, OTUD7B, PABPN1, PARD3, PARP2, PCSK1, PEMT, PEX3, PFN2, PGM5, PHC1, PHGDH, PMAIP1, PPIA, PRDM13, PRPSAP1, PTGER4, PTGFR, PTGIR, PTK7, PTPRD, PTPRK, PXDC1, PXDNL, RAB20, RAB38, RABL6, RAP2C, RASSF3, RGS2, RHOBTB3, RNF146, RPN1, RRM2, S100A1, SACK1H, SAP30, SDCBP, SDHA, SEC63, SERP1, SERPINB3, SESTD1, SET, SGPP2, SHCBP1, SIN3A, SKI, SKP2, SLC17A5, SLC22A12, SLC27A4, SLC39A8, SLC44A1, SLIT2, SMARCA5, SMCP, SNAPIN, SOCS1, SOCS6, SPAG9, SPINT2, SSBP2, STK17A, STMN3, SUPV3L1, TAGLN2, TCF7L2, TCP1, TEK, TENT5C, TFE3, THBS1, THOC7, TIAL1, TMEFF1, TMEM115, TPMT, TRIB1, TRIM16, TRIM38, TRIR, TSPAN11, TSPOAP1, TTC32, UBE2D1, UBE2T, VAMP4, VASN, VPS13B, WDR90, WIPF3, WWC3, WWP1, ZBED3, ZBTB38, ZDHHC2, ZFP2, ZNF281, ZNF512B, ZNF592, ZNF593, ZNF600, ZNF711, ZSWIM9

Column: ADVS-8-2101458-s006.xlsx-S_Table_8_1_TCGA-Unnamed_389
Caption: Supporting Table 8.1  Click here for additional data file
Genes (243): AAK1, ABCC11, ACAD11, ACAP2, ACO1, ADGRA3, ADIPOQ, AHDC1, AHSA1, AK1, ANAPC5, ANG, APOC2, APOL3, AREG, ARF5, ARHGAP23, ARHGEF3, ARID3B, ATM, AZU1, BRD8, BUB1, BUB3, C1QC, C1orf159, CAPN6, CASP1, CAT, CAVIN2, CCL15, CCNA1, CD59, CDC23, CDC37, CDK14, CELF1, CHAC1, CHST11, CLDN4, CLDN5, CLEC2B, CNTN2, COL1A2, CPNE1, CRIM1, CRIPT, CSE1L, CSTF1, CTAG2, CTH, CUL3, CXCL6, DAP3, DAZAP1, DDX3X, DHX36, DIO3, DNAAF2, DNAJA4, DNASE2, DPAGT1, DRD4, DYRK2, EDF1, EIF3L, EIF5B, ELL2, EPB41L1, ERCC1, EVI2B, EXOSC8, EXT2, EYA3, FADS1, FAM43A, FAU, FBXO38, FEZ1, FOXD1, FST, FZD6, GAL, GCK, GDF15, GDF5, GLB1L2, GLIPR1, GNAS, GNPTAB, GRM8, H1-2, HDHD5, HK2, HLA-DRB1, HLF, HMGCLL1, HMOX1, HOXB13, HOXB7, HSPE1, HSPG2, HTR5A, IFT20, IFT25, IGF1, IL33, IL6R, IMPG2, ITGAL, ITPRIP, JAK1, JAK3, JPH1, JUND, KCNJ2, KCNJ9, KCNMA1, KDR, KIAA1217, KIF2B, KMT5B, KRT16, LAMA2, LCK, LDLRAD4, LGALS9C, LIN37, LMO2, LRCH1, LRP11, LRRCC1, LY6G6C, LYSET, MAFF, MAGEA8, MAP1S, MCM2, MDC1, ME1, MLH1, MORC4, MSH3, NCAM2, NDUFA6, NDUFAF1, NEU1, NPC1, NR2F1, NUP58, NXN, OPA1, OR10K1, P2RX4, P3H1, PARL, PAX7, PDLIM5, PDZRN4, PER3, PHC1, PIWIL2, PLEKHO1, PM20D2, PPP2R5C, PROS1, PRUNE1, PSMB4, PUDP, PUF60, RABL3, RAD54B, RALGPS1, RAMP1, RBM14, REEP6, RGS2, RNF168, RPAP2, RPS21, S100A3, SAMD1, SCCPDH, SCML4, SCN4B, SCYL3, SDC2, SERPINB4, SERPINC1, SHOC2, SLC16A1, SLC25A11, SLC25A36, SLC35A4, SLC37A3, SLC39A9, SMARCC1, SON, SORCS3, SPAG5, SPINK5, SPIRE1, SPRR1B, SSTR4, STING1, STRN3, SWSAP1, SYNCRIP, TAF15, TAF4, TASOR2, TF, THYN1, TIMM8B, TMEM106C, TMEM135, TMEM248, TMEM41A, TNFRSF11B, TNP1, TRAF6, TRAPPC6A, TREM2, TRIM2, TSHZ3, TSKU, TTC39A, TUBA3D, TUBB, VAT1, VAV1, VWA5A, WDPCP, WDR24, WNT10A, WNT11, WNT5A, ZBTB43, ZDHHC19, ZNF148, ZNF282, ZNFX1, ZYX

Column: ADVS-8-2101458-s006.xlsx-S_Table_8_1_TCGA-Unnamed_390
Caption: Supporting Table 8.1  Click here for additional data file
Genes (242): ACAA2, ACTA2, ADM, AHRR, ALB, ANP32B, ANXA3, APOE, ARHGEF2, ARID4A, ARVCF, ASB11, ATP2B4, ATP5MJ, BARHL1, BDH2, BOK, CCT4, CD8A, CDC7, CEP164, CERK, CFI, CH25H, CHD4, CHD6, CLDN8, CLMN, CLPTM1L, CNPY2, COL19A1, COX15, CRAMP1, CREBL2, CRYGN, CTH, CTNNBIP1, CTSH, CXCL1, CXCL8, CYCS, CYP4B1, DCAF8, DENND10, DIS3L, DLG1, DLGAP4, DLGAP5, DNAH6, DOC2A, DVL2, EEF1E1, EHD1, EIF2AK1, EIF4B, EIF4EBP2, EIF5, ELAVL4, ENAH, ENPEP, ENPP2, EPAS1, ESRP1, EXOSC3, FADS1, FAM76B, FGF18, FGFBP1, FKBP3, FSTL3, FZD7, GAB1, GAPDHS, GAPT, GFRA1, GHITM, GLUL, GMDS, GNLY, GTPBP3, GZMK, H1-7, H2AC6, HDAC4, HES2, HES4, HMGN4, HOXC12, HROB, HSPA1B, HTATIP2, HTR6, HTRA1, IGFBP4, IL11, INSC, IQCE, ITIH5, IVD, JAK2, KDELR3, KIF2B, KIFAP3, KRT8, L1CAM, LCAT, LDAF1, LMAN1, LRFN4, LRRC57, LRRC8C, LYPLA1, MAD1L1, MAN1C1, MAPDA, MAT2A, MAX, MCL1, ME2, MED21, METTL2B, MLLT6, MOB4, MOGAT1, MPG, MPZL3, MRPS23, MSH2, MUSTN1, MYO1C, NCALD, NCAPD2, NCAPH, NCKAP1L, NCOA2, NDRG2, NEURL1, NFAT5, NIBAN2, NKX2-5, NME4, NOL4L, NUP153, ODAM, OR2A14, P4HA1, PABPN1, PAFAH2, PEBP1, PEPD, PHF1, PIAS3, PKD1, PKM, POLE3, POMGNT1, PROS1, PSMB2, PSMD2, PSPH, PSTPIP1, PTGS2, PTP4A2, RAB17, RACGAP1, RAD50, RARRES2, RFTN1, RIMS4, RNF145, RNF157, RO60, RPS12, RREB1, RS1, RSU1, SALL2, SATB2, SCFD2, SCRN1, SDC2, SDR42E1, SEC14L1, SEC16A, SERPINA3, SERPINB5, SERPING1, SHFL, SIDT2, SLC10A3, SLC18A3, SLC1A5, SLC22A16, SLC2A3, SMARCA5, SMARCE1, SMC4, SNX2, SNX5, SPDL1, SQSTM1, SRR, SRSF1, STAP1, STRN3, SYCE1, TAF9B, TCEA3, TFPI, TGFBI, TLL2, TMED10, TMEM126B, TMEM132C, TMEM150C, TMEM41A, TNFRSF19, TOMM40, TP53I13, TPRKB, TRH, TRMT9B, TSEN15, TSR2, U2AF1L4, UGP2, UNC5B, UQCC2, VPS13C, WDR59, WDR62, WDR77, ZCCHC8, ZDHHC11, ZDHHC13, ZFP36L1, ZNF165, ZNF24, ZNF444, ZNF611, ZNHIT3, ZP3

Column: ADVS-8-2101458-s006.xlsx-S_Table_8_1_TCGA-Unnamed_391
Caption: Supporting Table 8.1  Click here for additional data file
Genes (238): ACADVL, ACSL1, ACTR1A, ADAM19, ADCYAP1, ADNP, ADRB2, AEBP2, ANK3, APCDD1, APOE, ARFRP1, ARIH1, ARMC3, ARMC9, ASS1, ATP11A, ATP11C, ATP5MF, ATRAID, BACE1, BAHCC1, BCAP29, BCL2L13, BGN, C11orf86, C15orf61, C1QL1, C8orf76, CAD, CALR, CASP2, CCDC85B, CCDC86, CCT8, CDC37, CDS2, CHRM3, CLEC2D, CLINT1, COQ4, CORO2B, CPA1, CPEB2, CPM, CREB3L2, CRYAB, CTH, CXCL2, CYBB, DAAM1, DCK, DDX6, DENND5A, DHX9, DICER1, DNAJB6, DUT, ECM2, EEPD1, EFNB1, EIF2D, EIF3E, EIF3L, EIF4E, ELL, ENSA, EPHA1, ETV5, FAS, FCGR2B, FIGN, FKBP4, FKBP6, FN1, FOS, FOXJ3, FRRS1, FXYD1, FZD8, GADD45B, GBX1, GEMIN7, GK, GMDS, GOLIM4, GPI, GPR161, GPR18, GPR180, GRB2, GTF3A, H2AC15, H2AC25, H2AX, H2BC13, HAVCR2, HHIP, HOXD8, HTR7, IFIH1, IKZF2, IMPDH1, INO80C, INPP5A, INPP5K, IRAG2, JAK3, KANSL1L, KCNB1, KCND3, KCNH3, KIAA0040, KIAA0586, KIRREL1, KRT6A, KRTCAP2, LHFPL6, LMAN1L, LOXL2, MAFB, MALT1, MAP3K5, MCCC2, MCM8, MFAP2, MGP, MITF, MRPL50, MTARC2, MTFR1, MTMR11, NAA38, NAXE, NHERF2, NOAZFP, NOP9, NRROS, NTN1, NUMA1, OR2K2, ORC1, PADI4, PDE4A, PDE4DIP, PDGFRL, PDIA5, PDYN, PKP1, PLCB1, PLD2, POLD4, PRKCI, PRRT3, PSMB9, PTOV1, PURA, PXMP2, PYGL, RAB22A, RAD50, RANGAP1, RASA4, RBM14, RGMB, RNF11, RNF175, ROGDI, RPA1, RPLP1, RTN4RL1, SAT1, SEC24B, SERPINB6, SESN2, SEZ6L2, SFI1, SLC16A1, SLC26A4, SLC37A4, SLC39A10, SLC46A1, SLC4A4, SMAD6, SMOC2, SOCS2, SPG7, ST13, STK24, STOM, STRBP, SYNJ1, SYPL1, SYT3, TAX1BP3, TBC1D2B, TBP, TBXAS1, TCEA3, TCF4, TFRC, TGFB1, TGFBR3, THBD, TM9SF1, TMEM106C, TMEM216, TMEM237, TMEM8B, TMEM9B, TMPO, TNFRSF12A, TOPBP1, TRAPPC10, TRIM16, TRIM59, TRMT2A, TRMT5, TSEN34, TTF2, TXNDC2, TXNIP, TYMS, UBE2V2, UBE2W, UCP3, UGCG, USP2, UTRN, VCX, VEGFA, VKORC1, WEE1, YAE1, YTHDF3, ZBED8, ZNF518A, ZSWIM6

Column: ADVS-8-2101458-s006.xlsx-S_Table_8_1_TCGA-Unnamed_392
Caption: Supporting Table 8.1  Click here for additional data file
Genes (237): ABCC3, ACER3, ACIN1, ACOT7, ACTR1A, ADISSP, ALDOA, ANAPC5, APLP2, AQP2, AREG, ARF5, ARPC1B, ATP5PF, B4GALT1, BIRC5, CARD10, CASP7, CCDC80, CCL19, CCNG2, CD163, CDC45, CDCA7, CDK16, CEBPB, CENPQ, CLDN15, CLDN3, CNPY3, CNTN3, COCH, COPZ1, CSPG4, CTSC, CXCL3, DCN, DCP2, DCXR, DDX19B, ECSIT, EIF5B, ERCC1, ESPL1, ESR1, ESYT1, ESYT3, ETV1, EXO1, FAM168B, FAT1, FBXL19, FGFBP3, FGFRL1, FOXG1, FUBP1, FUS, FUT2, FUT8, FZD9, GABRA4, GALNT3, GCA, GDF15, GDPD2, GGT1, GHITM, GNA12, GPD1L, GSTM3, GSTZ1, GXYLT2, GYG2, HINT1, HSPA4, IAPP, IER5, IFI16, IFIT5, IL17RE, IL21R, IQCB1, IRF1, IRX5, ITGBL1, IVD, JUN, KIF23, L3HYPDH, LAPTM4A, LCK, LDLR, LETM1, LGALS3BP, LGR5, LMF1, LZTFL1, MACIR, MAGI1, MAP4K2, MATK, MBL2, MBP, MDC1, ME3, MED23, MED30, MFHAS1, MIF, MLNR, MMACHC, MPZL2, MRE11, MRPL36, MRPS10, MTA1, MTX2, MYO1D, NAGLU, NECTIN3, NEDD4L, NEU1, NFKB2, NRP1, NSMAF, NUDC, OFD1, OIP5, OLFM1, OR1L1, OR2F2, PA2G4, PARM1, PARP1, PDGFRB, PGAP1, PIN1, PLBD2, PLOD2, PODXL, POLG, POLR2G, POU2F1, PPIL1, PPP1R7, PRICKLE2, PRR15L, PSTPIP2, PTEN, PTPN12, PTPRT, QTRT1, RAB28, RAB4B, RALB, RAN, RANBP2, RECQL, REEP5, RETREG1, RFLNB, RHEBL1, RIMS2, RIOK3, RNASE4, RNF6, ROMO1, RPL23A, SCARB1, SERPINB7, SERPINE1, SGMS1, SGO1, SHH, SIX1, SLC25A20, SLC25A25, SLC25A3, SLC2A4, SLC30A5, SLC39A10, SLC39A6, SORL1, SPEF2, SPHK2, SRGN, SRI, SRSF1, SRSF10, SRSF6, SSH2, STX11, STX2, SYN3, SYT7, TALDO1, TATDN3, TCF7L2, TCTA, TFDP2, TGFB2, THBD, THY1, TIAL1, TIMCC, TIMP1, TIMP2, TMEM123, TMEM132D, TMEM41A, TMEM92, TNFRSF10C, TNS3, TOLLIP, TP53, TRHDE, TTC39C, TXN, UBE2B, UBFD1, UBR5, UFC1, VAT1, VEZF1, VMP1, VPS13D, VWA5A, WAS, WNT5A, WWC1, YWHAZ, ZIC2, ZNF16, ZNF185, ZNF32, ZNF559, ZNF780A

Column: ADVS-8-2101458-s006.xlsx-S_Table_8_1_TCGA-Unnamed_393
Caption: Supporting Table 8.1  Click here for additional data file
Genes (240): ABHD14B, ABHD8, ADGRF5, ADH1C, ADK, ADRB2, AHDC1, ALCAM, ALDH5A1, ALG10, AMPD2, ANKRD34A, ANXA1, AP1AR, ARF1, ARHGAP17, ARPC1B, ASF1A, ATG3, ATP6V1E1, ATP7A, BAP1, BICD2, BNC1, C14orf180, C2orf68, CA10, CA7, CACNA1A, CASP8, CASTOR1, CCAR1, CCKAR, CCL22, CCNT2, CD48, CDC50A, CEP85, CKS2, CNTNAP5, COL4A6, COPS6, CPD, CSGALNACT1, CSRP1, CTSD, CTSG, CXXC4, CYB5R4, DAPK2, DCBLD2, DEXI, DNAAF1, DOCK4, DPYS, DYNLT1, E2F5, EBF3, EFCAB11, EFHD1, EIF2B4, ELOVL6, ENAH, ERCC8, EXOC3, FABP5, FAM110B, FBLN2, FBXO38, FRZB, FSCN1, FUS, FYB1, GAL, GBF1, GDF15, GEN1, GLA, GPR153, GRK5, GRP, H2AB3, H2BC12, H4C3, HCAR2, HENMT1, HM13, HMGB2, HOXC9, HSPB8, HSPB9, HTR1A, HYAL2, IFRD2, IFT57, IFTAP, IGF1, IGFBP3, IL20RA, ILKAP, INPP4A, IRF5, JAG2, KATNB1, KCNC1, KIAA2013, KLHL7, KRT18, KRT34, KRT81, KRTAP19-2, LCK, LMAN1, LMBRD1, LZTS1, MAGEA10, MAP2K2, MAP3K7, MATN2, MCM7, MED13L, MED17, MEX3A, MFAP1, MGRN1, MRPL19, MRPS30, MRTFB, MT1X, MTARC1, MUC1, MYLK, NDUFB6, NFIA, NFKBIZ, NME1-NME2, NMRAL1, NOP58, NOS3, NPAS2, NR1D1, NUDT4, OR2L2, P3H3, PABIR2, PBK, PDE8B, PDP1, PFDN6, PFKFB3, PGRMC1, PIK3CB, PKM, POSTN, PPBP, PPFIBP2, PPIG, PPP1R11, PPP2R1B, PRMT1, PRR13, PRRX2, PSMA5, PSMB10, PTGIS, PURA, RAB11A, RAB11B, RALGPS1, RARA, RBM33, RBM39, RIPK4, RIT1, RNASEH2C, RNF157, RNF207, RPS13, RRS1, RSBN1L, RTP4, RWDD1, SCD, SCUBE2, SEMA3C, SENP2, SERPINB8, SERTAD4, SETD6, SFXN1, SIGLEC10, SKP2, SLC15A4, SLC1A1, SLC25A22, SLC26A4, SLC38A10, SLC44A1, SLF1, SMAGP, SMARCA2, SMC1A, SMC3, SNTB2, SNX18, SPIB, SRP9, SRPK2, STAT1, STK10, STK16, SVIP, SYNJ1, TAAR8, TARDBP, TFPT, TGFB3, TGS1, TIAL1, TLE3, TMCC2, TMED10, TP53INP2, TPRKB, TRIM5, TSLP, UBXN6, VTI1B, WDR33, WTAP, ZC3H15, ZCWPW2, ZFPL1, ZFPM1, ZFR, ZNF184, ZNF219, ZNF233, ZNF263, ZPR1

Column: ADVS-8-2101458-s006.xlsx-S_Table_8_1_TCGA-Unnamed_394
Caption: Supporting Table 8.1  Click here for additional data file
Genes (238): ABCC1, ABL2, ABT1, ACAD8, ADAMTS20, AGAP1, AKR1B15, ALDH3B2, ALDH5A1, AP1S1, APBA3, ARAP2, ARHGAP12, ARPC1A, ARSJ, ASPA, ATF4, ATF6B, ATP6AP2, ATRX, BCL9, BCLAF3, C6orf132, CALCR, CALML4, CAMK2N1, CAMK2N2, CAMK4, CAPN6, CBLB, CCDC102A, CD44, CD59, CD99, CDK7, CDKN1C, CENPK, CHD4, CLTC, CNOT4, CNTNAP4, COL15A1, COL4A5, COLGALT1, CPQ, CREB5, CREBRF, CSDE1, CSRP1, CTSA, CTSH, CYP4F2, DAPP1, DCAF13, DCP2, DDX3Y, DNAJC6, DR1, E2F1, ECH1, EIF4EBP2, ELF2, ELK3, ERICH3, ETF1, EWSR1, FABP4, FAM53B, FEM1B, FLRT3, FOSL2, FOXQ1, FUBP1, GADD45A, GGCT, GIMAP5, GJA1, GMDS, GNA12, GNA14, GOLGB1, GPR19, GRAMD2B, GRPR, GSN, GSTZ1, GULP1, HAAO, HADHB, HIBCH, HIF1AN, HINT3, HMGA2, HSBP1, HSD3B2, IGFBP3, IL1RAP, IL20RA, ILF3, INTS6, ITGA6, ITPR1, JHY, KCNMB3, KDM4B, KHSRP, KIF2A, KLF6, KLKB1, KPNA4, KRIT1, KRT23, LEFTY2, LYPLAL1, MALL, MAZ, MBOAT7, MED26, MICA, MIS12, MPHOSPH10, MRC2, MRPL35, MSH3, MUC12, MYCBP2, MYOG, NACC2, NCAN, NDC1, NDUFA1, NFAT5, NOSIP, OGT, OR6B1, OR6C65, OR8D4, PAK4, PATJ, PECAM1, PHOSPHO2, PIGW, PIK3R1, PLA2G6, PLCG1, PLEKHB2, POLR2A, PPIC, PPM1G, PRDX4, PRKCQ, PRR15, PRRT1, PTPRK, PTPRQ, PYCR1, RAB6B, RAD51AP1, RBBP4, RBCK1, RFC2, RHBDF1, RHOF, RIMKLB, RPA1, RPL18, RPL29, RPN1, RPS26, RPS27A, RPS3, RPS6KA1, RPS6KA3, RPUSD3, RTKN, S100A9, SCP2, SEC11C, SELENOV, SERPINB9, SETD2, SIRT5, SLC16A6, SLC39A3, SLC39A8, SLC5A6, SOX10, SPRYD3, SPSB3, SPTBN4, SPTLC2, SQLE, SS18, ST13, ST6GALNAC4, STIM1, STOML2, SYBU, SYNJ2, TAF1D, TAS1R3, TBC1D1, TENM4, TET2, TIA1, TIMM50, TK1, TM9SF3, TOM1, TP53INP1, TRAT1, TREM1, TREX1, TRIM8, TRIO, TSPAN8, TTYH1, TUBB4B, TUBGCP6, UBE2Z, UPP1, USP49, VEGFA, VIPR1, VPREB1, WBP2, WLS, WNK2, WNT11, XDH, XPNPEP1, XYLT1, ZBED4, ZFAND5, ZNF251, ZNF280C, ZNF695, ZNF787

Column: ADVS-8-2101458-s006.xlsx-S_Table_8_1_TCGA-Unnamed_395
Caption: Supporting Table 8.1  Click here for additional data file
Genes (237): A2M, ABHD11, ABTB3, ACSF3, ADAM33, ADCY3, ADH1B, AIF1L, AIRIM, AK1, ANAPC16, ANKRD28, APOH, AQP10, AQP3, ARL4C, ARL6IP5, ASPH, ATF3, ATOH7, ATP6V1D, ATPAF1, BAK1, BIK, BTG3, CARNMT1, CCDC68, CCNG2, CCNI, CD248, CD37, CDC14A, CDS2, CERS4, CFAP91, CHI3L1, CILP, COQ10B, CRLS1, CRMP1, CS, CSNK1E, CSNK1G2, CX3CL1, CXXC5, DDR1, DHRS7, DIAPH2, DKC1, DNA2, DPY19L4, DRG1, DSG3, DSPP, DTX4, EBF3, ECHS1, EGR2, EIF2S2, ELOVL5, EPHA1, ERCC1, ERMP1, ERP29, ESF1, EXOC4, FAM229B, FGF9, FUNDC1, FUT4, FZD8, G6PD, GARIN5B, GCNT1, GEMIN6, GLG1, GPNMB, GPR132, H2AC14, H2BC12L, HELZ2, HIGD1A, HJURP, HMGB3, HMGN1, HNRNPA3, HNRNPAB, HNRNPK, HNRNPM, HRH1, HSD17B11, HTR7, IFITM2, IGSF10, IL6ST, INSL4, IPO7, ISG20L2, ITGA6, ITGA9, ITGB2, ITGB4, ITIH4, ITPKC, KCNAB1, KCNH7, KIAA0040, KIF3C, KLF1, KLF12, KLF7, KRT6A, LAG3, LFNG, LHFPL6, LPGAT1, LRRC17, LRRC20, MARCO, MARK3, MATN2, MBNL1, MBP, MDFIC, MDH2, MDM2, MED13L, MED27, MGAT2, MKNK2, MOV10, MRPL50, MRTFA, MTUS1, MTX2, MUC13, NACA, NBN, NDUFB10, NELL2, NHLH2, NID1, NIPBL, NODAL, NPC1, NUP42, NUSAP1, NXT1, OR10P1, OR2A7, OR5F1, PAFAH1B2, PAK5, PAPSS2, PCDH18, PDE4C, PDRG1, PECAM1, PFDN5, PHGDH, PIK3R3, PJA2, PLD6, PLIN2, PNN, PON3, PPA1, PPARD, PPM1B, PPP1R14C, PRMT2, PRRC2C, PRRG4, PSMF1, PTPRC, QRFPR, RAB38, RANBP1, RANBP3, RAP1GAP, RBPMS, RFC2, RGL2, RHOA, RHOBTB1, RLN1, RPL19, RPL22L1, RPL27A, S1PR1, SDHB, SELENOS, SERPINC1, SET, SGPP2, SHCBP1, SHROOM4, SIVA1, SLC19A3, SLC22A15, SLC2A10, SOX17, SPINK14, SPPL3, SS18L2, SSTR2, ST8SIA3, STAT1, SUCLA2, TBC1D22A, TBC1D31, TENT5A, TGS1, THBD, TIMM17A, TMEM151B, TMEM41A, TNKS2, TRIM34, TRIM68, TTYH3, TUG1, UBE2H, UBE2QL1, UQCRFS1, UTP23, UXS1, VCAM1, WDR12, WDR76, YIPF5, YWHAQ, ZBTB5, ZDHHC5, ZNF140, ZNF451, ZNF827

Column: ADVS-8-2101458-s006.xlsx-S_Table_8_1_TCGA-Unnamed_396
Caption: Supporting Table 8.1  Click here for additional data file
Genes (239): ACKR1, ACTG1, ACY3, ADAM22, ADI1, ADRB2, AGFG1, AHI1, AMN, AMOTL2, ANAPC4, ANKRD6, ANXA1, ANXA7, AQP1, AREG, ARF4, ARHGAP10, ARPC2, ARSJ, ATP6V0E1, ATXN10, AZIN1, BAALC, BEND3, BIN1, BIRC6, BUB3, C1orf50, CAPG, CCDC116, CCDC14, CCM2L, CCNC, CD68, CD9, CDC42SE2, CDK12, CDKN2D, CFL2, CLIP3, CLN8, CNTN2, COL23A1, COQ5, CPEB4, CPNE7, CREG1, CROT, CRTC1, CSPP1, CSTF3, CXCL1, DDAH2, DEPP1, DHRS7, DHX15, DIS3, DLAT, DMTF1, DNA2, DSN1, DYSF, EIF2S2, EIF3A, EMILIN1, ENO1, ENSA, EPB41L2, EPC2, ESPNL, EZH2, FADS2, FCHSD2, FKBP5, FZD7, GABARAPL1, GABPA, GALNT3, GATD3, GDF15, GGNBP2, GLRA3, GNA14, GNE, GOT2, GPRC5A, GRN, H2BC17, HADHA, HEMK1, HIVEP3, HMGA2, HNMT, HNRNPM, HOXA6, HPGD, HSPA5, IER5L, IP6K2, IPO7, IQGAP3, IQSEC2, KDM5C, KIF24, KIF5A, KRT85, LAPTM4B, LAYN, LCP2, LGMN, LMF1, LMO7, LRRTM1, MCFD2, MCM3, MED7, MFN2, MN1, MPC2, MRPL13, MRPS14, MTARC1, MUC15, MYLK, MYO5A, N4BP2, NBL1, NCAM2, NDUFAF4, NDUFB5, NFATC3, NIPAL4, NKPD1, NR2F1, NRGN, NTHL1, NUCB2, OFD1, OR5AP2, OR6C4, OSMR, OTOF, OXSR1, PALB2, PARP4, PDE4B, PDP1, PHF20, PIGP, PISD, PLCXD1, PLOD2, PLOD3, PLXNB2, POMT1, PPIE, PPIL1, PPIL3, PPP1CC, PROK1, PROKR2, PSMA7, PTK2, PTK6, PTPRC, PUM1, RAB2A, RAD23A, RAD51B, REXO4, RIF1, RNF168, ROMO1, RORA, RPL36, RPL37, RPS26, RUVBL1, SAMHD1, SCN4A, SELENOP, SERPINB12, SERPIND1, SET, SETBP1, SH3RF3, SIAE, SIT1, SLC27A2, SLC35A2, SLC38A12, SLC39A4, SLC9A6, SLCO3A1, SLFN11, SMCP, SNX11, SNX13, SOCS3, STAG1, STARD5, STOML1, STOML2, STRN, SUOX, SYCE2, SYK, TADA2A, TENT5A, TFAP2C, THBS1, TIMP1, TMED2, TMEM176B, TMT1B, TNFRSF13B, TOX4, TRAF3, TRAK2, TRAM1, TRIM39, TSPAN18, TWF2, UBP1, UHRF1, USP1, USP9X, VAMP5, VCF2, WAPL, WBP1L, YIPF2, ZDHHC6, ZFP91, ZNF148, ZNF285, ZNF780B, ZYG11B

Column: ADVS-8-2101458-s006.xlsx-S_Table_8_1_TCGA-Unnamed_397
Caption: Supporting Table 8.1  Click here for additional data file
Genes (238): ACKR5, ACLY, ACP2, ACTN1, ADAM10, ADGRB2, ADRB2, AFAP1L1, AFG2A, AHDC1, AHR, AKAP1, AKAP12, ALMS1, ANKFY1, AOAH, AR, ARL6IP6, ARNT2, ARPC4, ASH2L, ATG2B, ATP2A2, ATP6V1A, ATP6V1E2, BCAR3, BCAT1, BPHL, BRWD1, BSCL2, C5orf22, C5orf34, CABLES1, CALB1, CAV1, CCAR1, CCDC148, CCDC82, CCK, CD276, CD2AP, CD302, CDKN1A, CLCF1, CNTNAP4, COIL, COL11A2, CSF1R, CTCF, CTXN3, CYRIB, DCAF10, DDAH2, DDX39B, DHFR, DLX4, ECM1, EFNA5, EIF2AK3, ELF5, ENAH, ENG, ENTREP1, EPC1, ETV6, FAH, FAM78A, FBP1, FBXO32, FCSK, FGFBP1, FHL2, FHL3, FOS, FOXE1, FOXK2, FUT9, G3BP1, GALNT6, GATB, GDA, GDF10, GHITM, GIGYF2, GLS2, GNAS, GNS, GREB1, GRWD1, GTPBP1, GTPBP10, GUCA2B, H2AJ, H3C1, H3C2, HCRT, HNRNPA3, IGF2R, IGFBP4, IL16, IL1RAP, KIF20B, KIF23, KIF5B, KLF12, KLHL20, KLK12, KRT36, LRP1, LYSMD2, MAN2C1, MAP3K14, MCF2L, MCHR2, MED1, MEX3B, MGMT, MKRN1, MLH1, MNAT1, MOB1A, MOB3B, MRPL40, MRPL49, MRS2, MT4, MTCH2, MTM1, MUC16, N4BP1, NAA20, NAGS, NAPSA, NCAPH, NELL2, NEURL1, NFIX, NIPSNAP2, NR3C1, NR4A3, OAT, OGDHL, OPN3, OR52L1, OR6C2, OSGIN2, PA2G4, PALS1, PAPSS2, PDGFC, PDGFD, PDLIM1, PGM1, PHB2, PHGDH, PHTF1, PIAS3, PLAT, PLEC, PLEKHA2, PLG, PLIN1, PLS3, PMPCA, POLG2, PPIH, PPP3CB, PROCR, PRR29, PSMC3IP, PUS7, PYCR1, RBM48, RBP4, REEP1, RELA, RER1, ROCK2, RPL11, RPL35, RRM1, RTP4, SASH1, SBNO2, SDC1, SECTM1, SERPINB2, SERPINB5, SERPINE1, SFR1, SH3BGRL, SLC17A9, SLC25A46, SLC26A2, SLC27A3, SMARCA4, SNRPE, SOS1, SPPL2B, SRD5A3, SRPRA, SRSF1, SRSF3, SSNA1, STN1, STX12, SWSAP1, SYTL2, TAF12, TBL1XR1, TFPI2, TFRC, THAP4, THPO, TIMM44, TINF2, TMC4, TMEM131L, TMEM191B, TMEM201, TMEM248, TMEM59L, TMPRSS3, TNFAIP8, TNFRSF10D, TNFRSF19, TPCN2, TPI1, TRIB1, UACA, UGGT2, ULBP2, UNC50, URGCP, VAMP4, VCPKMT, WHRN, ZMYM2

Column: ADVS-8-2101458-s006.xlsx-S_Table_8_1_TCGA-Unnamed_398
Caption: Supporting Table 8.1  Click here for additional data file
Genes (234): ACAT1, ACTL6B, ADAT1, ADCY1, ADH1B, AFAP1, AFF4, AKR1C1, ARAF, ARAP2, ARHGEF25, ARMCX1, ARPC3, ATG12, ATOSA, ATP2B2, ATP5IF1, ATP7A, B3GNT5, BACE1, BCOR, BEX4, BORCS5, BUD13, CAB39, CAGE1, CALD1, CASR, CAVIN3, CCDC102A, CD24, CD302, CELF2, CENPI, CFAP91, CHUK, CIRBP, CNGA1, CNPY2, COL5A1, COL8A1, CREG2, CRY2, CSPG4, CTHRC1, CUEDC1, CUTA, CXCR6, CYP17A1, CYP26C1, DCLRE1C, DDHD1, DESI1, DESI2, DHCR7, DLGAP5, DMTF1, DPM2, DPP3, DYNC1LI1, DYNLL1, EEF1E1, EGR1, EIF4A1, ELAVL1, ENTPD7, EPHA7, ERBB2, ERLIN1, EVI2A, FAM111A, FAM241B, FAM3C, FBLN1, FBXO16, FCER2, FLCN, FSTL1, G3BP1, GAB1, GDF15, GIT2, GLYR1, GOSR2, GPLD1, GPR183, GRK6, GSPT1, HCRTR1, HES6, HK2, HLF, HMGA2, HNRNPA0, HNRNPL, HOXA1, IDI1, IGFALS, IGSF3, IL18, ING4, IPO5, ISCU, ITGA6, JAGN1, JUNB, KCTD2, KHDC1L, KIAA1217, KIR2DL1, KLF2, KLHL3, KMT2C, KPNA3, KRT7, LAMB3, LAMTOR5, LAPTM5, LHFPL6, LMAN2, LRMDA, LRRC15, LRRC59, LTBP2, MAB21L2, MAP3K2, MASP1, MED20, MEF2A, MEST, MIF, MIS18A, MLLT3, MLPH, MRPL13, MRPS23, MRS2, MTDH, MTF2, MTM1, MUC17, MYH11, MYO1B, NAA25, NAT1, NBN, NCBP1, NDUFS3, NFIB, NIFK, NKG7, NOP16, NUP153, NUP88, OR7E24, PARP1, PDCD4, PEX7, PIGX, PLCXD1, PLPP6, POLR1A, PPM1F, PRR11, PSMB4, RAB3GAP2, RASSF5, RB1, REEP5, RFFL, RHEB, RICTOR, RND3, RNF187, ROBO4, RPIA, RPL38, RPP25, RPSA, RTN3, RTP3, RXFP4, SAMHD1, SARAF, SART3, SERPINE2, SETX, SGPP2, SH3GLB2, SHOC2, SIAH1, SKA2, SKIC3, SLAIN2, SLC35F3, SLC7A7, SLCO4A1, SPP1, SPTBN2, SRXN1, ST13, STK17A, STOX2, SULT2B1, SYDE2, TAF9B, TAMALIN, TAPBP, TAS2R46, TBL1XR1, TECPR2, TFAM, TGFBR3, TIMP1, TIRAP, TLR10, TNFAIP3, TNFAIP8, TRAF3IP2, TRERF1, TTC12, TTC7A, TUFM, TUT1, UBE2G1, ULK4, USP14, VOPP1, WFDC1, ZFP42, ZNF175, ZNF396, ZNF506, ZNF839
